Paper: PMC11725249
Gene lists read by software from the paper's tables and supplementary files (Rummagene). Names were converted to human gene symbols, whatever the organism studied; row order is not kept.

Column: ijgm-18-87.nxml-Table_3-Unnamed_0
Genes (14): CFAP74, H3C12, MYC, LHX8, LHX2, SLC8A2, LRMDA, SLC35F3, CFAP161, LHX6, CFAP77, LHX9, SLC45A4, LHX5

Column: ijgm-18-87.nxml-Table_3-Gene_annotation
Genes (15): H3C12, LHX1, LHX6, CFAP161, LHX5, SLC8A2, LHX8, LHX9, SLC45A4, MYC, LHX2, LRMDA, CFAP74, CFAP77, SLC35F3
